Source: Rummagene, which extracts columns of genes from supplementary tables. Genes are given as human symbols even where the study used another organism, and not in the table's order.

Genes (8): C12orf57 C2 C3 C4A C5 C6 C7 C9
Column: pnas.2117105119.sd02.xlsx-Product_band_densitometry-Densitometry_of_the_gel_in_Figure_1f_liver_pH_5

Paper: PMC9522329
